Gene lists read by software from the paper's tables and supplementary files (Rummagene). Names were converted to human gene symbols, whatever the organism studied; row order is not kept.

Genes (78): SERINC5, RPS25, GPX3, NOSTRIN, INHBA, PER3, CABLES1, ESR1, TFRC, CNN3, LDLRAD3, CST7, GSTM5, PHGDH, ECM1, TEX2, B3GNT5, FLT1, PRODH, BEX3, TMC7, SLC44A4, RASSF8, LGR4, HAO1, DIO2, STC2, ROCK2, PAPSS2, CES3, PTCH2, CHPT1, TSPAN2, ADA, GYPC, CBX3, FADS2, SLC40A1, SNX7, SLC28A2, SERPINB10, SMARCA4, LAYN, CAMP, TUBB6, MPZL1, TNFSF13B, SLC16A1, DUS4L, IL36G, OXCT1, SMPDL3A, RTKN2, P2RX3, F13A1, GPR171, NKG7, CCNO, SERPINE2, ATP1B1, NDUFB4, STARD6, AFAP1, ASS1, ELOVL6, CYSLTR1, CDR2, PTGIR, CTH, GRAMD2B, TSHR, MUC13, CHST13, PCBD1, BTLA, ARHGAP10, HDC, GLYAT
Column: NIHMS775877-supplement-supp_dataset.xlsx-GSEA_Gene_sets-shBrg1_Top100Down
Caption: (MSigDB) and 4 from our prior characterization of Brg1-dependent gene expression in RN2 cells (**Supplementary Data Set 1**)

Genes (69): FOS, F2RL2, ITGAX, EYA1, MC5R, CD200R1L, TGFBI, MYLK, EMP1, RNASE6, TARM1, GIMAP5, CPA3, PADI2, CX3CR1, SCEL, ANPEP, FPR1, CAMK1D, GFI1B, SELENOP, DAB2, USP18, P2RY13, FYB1, C3AR1, PID1, RRAS, FOXO1, NIBAN1, AQP9, RGS1, ARHGAP6, PRRG4, IDS, RIN2, CLEC2D, FBLIM1, MYO1D, ARG2, LGMN, COLEC12, ANKRD22, C1RL, IRF5, MMP8, LILRB3, DUSP5, TRPM2, LRRK2, DHRS3, PCP4L1, GEM, PRG2, ANGPT1, RALGPS1, P2RY6, TMEFF2, GALNT9, P2RY14, HAVCR2, SEMA4D, GPR183, LILRA6, SLC6A8, LY96, GGACT, MYOF, CD244
Column: NIHMS775877-supplement-supp_dataset.xlsx-GSEA_Gene_sets-shBrg1_Top100Up
Caption: (MSigDB) and 4 from our prior characterization of Brg1-dependent gene expression in RN2 cells (**Supplementary Data Set 1**)

Genes (151): TASP1, SLC68A1, PSMG2, UTP11, SKIC8, FTSJ1, FIGNL1, RBM14, USP14, KRTCAP2, NDUFB2, CBX5, ILKAP, HTRA2, ETFB, TTC4, ANGPTL4, PTPRS, NARS2, ETFA, PEBP1, DRG1, GEMIN6, MRPL18, CLNS1A, HIKESHI, ENY2, CCT7, PTTG1, PSME3, MYB, PXMP2, PHKB, ACP6, COQ9, TMX4, KLHL27, NIFK, UBQLN4, SLC25A37, TRIM37, HSDL2, MRPL51, DLAT, DCUN1D5, CDK2AP1, SLC35A1, LYAR, SUCLG1, HMGB3, STRBP, SFXN1, EXOSC8, DTD1, SMYD2, PPP1R3E, DGCR6, GPN3, EBNA1BP2, MRPL41, IDH3A, AGPAT5, CETN2, CCT8, WDR36, PA2G4, RRP15, SEPHS1, EXOSC7, CHCHD4, TMEM186, PPAT, RPS27L, LAMP3, PCBD2, CCDC6, IMP3, POLR2H, GSPT1, RSBN1, XRCC6, CENPP, SLC16A1, CDC16, SUCLG2, DUT, OCRL, CTPS1, GTF2F2, MRPL35, MRPL45, ATAD3A, XPOT, DYNLRB1, BCAS2, NUDT3, AASDHPPT, FARSB, RWDD4, CACYBP, HDAC2, MRPS16, RFC4, PDCD2, EEF1E1, E2F6, CDC73, PTGR2, MTX2, ST13, CALU, POLR3K, TMED5, PDE6D, TXNRD1, NDUFC1, DDX19A, TIMM17B, ORC2, UTP18, MRPL39, SSBP3, RRS1, NDUFA9, METAP2, THAP12, ILF2, COASY, ATP5F1B, MTF2, VKORC1, TMEM69, EIF1AY, SERF1A, SNRPA1, SERBP1, NUDT19, MRPL44, DKC1, CKS2, DTYMK, MTF1, CAD, TRIM45, NUDT5, RAD1, GALNT2, ENOPH1, HMGN5, KDELR2, MRPL50
Column: NIHMS775877-supplement-supp_dataset.xlsx-GSEA_Gene_sets-LSC_signature__Somervaille
Caption: (MSigDB) and 4 from our prior characterization of Brg1-dependent gene expression in RN2 cells (**Supplementary Data Set 1**)

Genes (80): TRIB3, BZW2, NUPR1, FKBP11, IFRD2, RETSAT, YDJC, RCL1, DCTD, MPO, RPS27, COL4A1, SLC16A1, P2RX3, PPP1R15A, HSPA9, SERPINF1, NLE1, BRD9, GNL3, DDIT3, GPATCH4, TIMCC, TIMM9, ATG9B, METTL1, PPAN, MIF, SRM, NHP2, NRG2, CTSG, MECR, RRP15, DKC1, DYNC2I2, HSD17B1, TRMT61A, NOP56, STC2, RRP9, GAL3ST1, ODC1, PUS7, RPP38, PRMT7, FPGS, HGH1, PAQR3, APEX1, DUS4L, PIK3IP1, HSPD1, ELANE, CHCHD10, CTH, ATF5, ATAD3A, RPL26, YBX3, MUC13, MYBBP1A, TGM2, ALDH1L2, GBP3, MYC, RHOJ, MRPL12, TIMM10, PABPC4, COX6A2, SLC6A9, CCR2, QTRT2, C1QBP, POLR1B, MRPS6, SLC1A4, MCRIP2, SLC25A33
Column: NIHMS775877-supplement-supp_dataset.xlsx-GSEA_Gene_sets-shBrd9_Top100Down
Caption: (MSigDB) and 4 from our prior characterization of Brg1-dependent gene expression in RN2 cells (**Supplementary Data Set 1**)

Genes (74): SUSD3, TXNDC16, TPM4, OLFML2B, CUEDC1, LGALS3, GAS7, SLC40A1, VCL, TBC1D8, CYBB, CD177, RFLNB, RDH12, PAG1, XDH, CD300LD, MGST1, SLC7A8, CD33, LARS2, S100A9, CCNG2, S100A8, CAPN2, TBC1D24, MARCKSL1, SAXO6, ANXA1, DHRS3, SYNE1, LSP1, SEPTIN1, FMO5, ITGB3, IL1RN, TMEM71, KLF6, LTF, RIPOR2, E2F2, TREM1, DIS3, ADPGK, OLFM4, CD9, CSTA, HOXA6, IL18RAP, KDM7A, LPCAT2, SLC16A3, JUP, CEACAM1, MYADM, APOBR, INPP4A, HVCN1, LYST, DACH1, ICOSLG, CD300LF, RAP1GAP2, ALOX5, SEPTIN5, ING3, IFT80, CKAP4, PLXNC1, LCN2, RASGRP4, KLHL6, CDC25B, MMP9
Column: NIHMS775877-supplement-supp_dataset.xlsx-GSEA_Gene_sets-shBrd9_Top100Up
Caption: (MSigDB) and 4 from our prior characterization of Brg1-dependent gene expression in RN2 cells (**Supplementary Data Set 1**)

Paper: PMC4990482
